Gene lists read by software from the paper's tables and supplementary files (Rummagene). Names were converted to human gene symbols, whatever the organism studied; row order is not kept.

Genes (419): ZMAT2, RAB10, SOX4, CNOT11, WEE1, ATP10B, UGT8, AP3S1, ATP1A1, KRT80, RAN, POLR2K, CMPK1, PDP1, PABPC1, SERPINA1, MFSD6, RPS3A, HNRNPD, HSPE1, LGR4, HSD17B11, HIGD1A, SYPL1, RAB14, TMEM123, HNRNPF, ARFIP1, ATP6V1G1, IDH1, RPL31, BCLAF1, VPS41, JAG1, CEACAM5, COX7A2, MRPL15, RNF145, TIA1, TRIB2, TMEM14A, MUC13, UGP2, PGM2L1, CALM1, XRCC5, REEP3, MRPS10, ARL6IP1, SERP1, INSIG2, RASSF6, ETS2, CDS1, KLF3, NCOA7, STEAP1, CD164, SRSF6, RPL23, TAX1BP1, HSPA5, CHMP4B, SGPP2, MTX2, CLDN12, API5, TOB1, PCMTD1, CCNI, SERBP1, CLCN3, RB1CC1, ZC3H15, RPL22L1, AHR, TMEM245, MAPRE1, NPM1, PON2, SRSF5, ZBED5, CBX3, TMED4, FAR1, MAL2, BTG1, MTMR6, EPCAM, SRSF3, APPL2, RIPK4, BZW1, NRAS, XRN2, POLR2B, ARRDC3, PLEKHF2, HLA-B, NCEH1, SNRPB2, VDAC1, CDKN2B, LACTB2, IPO7, QPCT, ARF6, EFNB2, PSMA3, BHLHE41, ZDHHC20, H2AC6, RPL10A, SERPINB5, AMIGO2, HNRNPA2B1, ATF3, PPP1CB, PARP4, PHLDA1, HERPUD1, GABARAPL2, PPP1CC, MMD, SUMO1, DNAJB9, STARD7, EIF1, PPA1, ATP6V1C1, TMEM9B, RPL37A, ARL4C, GLO1, SNW1, UNC50, SPCS2, INSIG1, RPN1, TIPARP, SOWAHC, H2AZ2, HNRNPH3, PMEPA1, CD24, TCN1, SLC30A1, SLC40A1, COX7C, HNRNPK, CCDC47, TARS1, ANXA4, HIBADH, ZRANB2, MYO1D, CEACAM1, ATP5F1C, HNRNPDL, FAU, TSG101, FLRT3, COL10A1, PSMA1, FUCA1, ARL4A, SRSF2, TMBIM6, ARMC1, ATP1B1, NBR1, KLF4, SLC44A1, TPT1, CD2AP, CNOT8, ACSL5, DENR, SET, FAM91A1, ARPP19, HPGD, EIF4A2, GALNT3, B3GNT2, MSMO1, COQ10B, SPTSSA, RALB, CCNL1, KLF5, EIF2S2, OCIAD1, GPRC5A, GEM, LAPTM4B, CLRN3, AZIN1, PRELID3B, ERO1A, CBFB, UBL3, HBEGF, NCBP2, HNRNPA1, ENC1, YWHAB, MDH1, SRP9, UFM1, RESF1, RHPN2, RPL34, RAB11A, BAIAP2L1, MET, ADGRG7, BROX, GNE, LAMTOR3, OSBPL3, HSP90B1, ITGA2, MAFB, ABRACL, MAPK6, RPS21, ID1, SPATS2L, CMTM6, YWHAG, ACP1, CANX, SF3B6, TES, GJB2, SKAP2, TARDBP, DYNLL1, ELF1, TGFA, GDA, ERH, CHMP2B, PLK2, ANKRD10, CNBP, PTBP3, PDIA4, DDX5, GBP3, TMEM87B, TMBIM1, RPL7, CYCS, EIF2AK1, CLK1, SKIL, RPL24, WSB1, RUNX1, IRF2BP2, AREG, SMIM26, SMIM15, GOLM1, MBOAT2, EIF5, SH3BGRL2, TP53INP2, GALNT7, LUC7L3, ZNF664, OCIAD2, CCT6A, BCAS2, TRA2A, DNAJC3, TSPAN3, VEZF1, NUS1, VMP1, TMEM41B, RALA, GDI2, HSPH1, UBE2D1, TAF7, CDC50B, SDAD1, MAT2A, MXD1, TM9SF3, NR1D2, SPINK1, H3-3B, MOB4, C1GALT1, UBXN4, GADD45A, HTATIP2, PPIA, SF3B1, DNAJA1, HMGB1, TSC22D1, CPNE3, KHDRBS1, ATP5MK, CGGBP1, RIPK2, PNRC2, CEACAM6, MOB1A, SRI, STX16, G3BP2, ATP5PB, AKAP11, PTPN12, TUBA4A, SAP18, RHOB, HMGN1, SMIM30, HNRNPH1, TRIB1, PUM2, PELI1, MARCHF7, RBM39, CSE1L, PCDH1, INPP4B, TMCO1, TM9SF2, RPS20, CD58, RNF19A, RAC1, TXNIP, PSMA7, VPS26A, B4GALT5, STK39, TNFSF15, WDR45B, EIF3H, CDH17, GTF3A, TCEA1, TMEM59, KLF10, PLS1, LIPA, TNFSF10, PERP, LYPLA1, SELENOP, PPP6R3, ITGA6, IVNS1ABP, ITGB6, CHMP5, EEF1B2, PTGES3, EHF, CHMP4C, YWHAZ, BTBD10, ARPC1A, FAM3C, RTN3, YTHDF1, ERAP2, STT3B, NPNT, ABI1, ENOPH1, TSPAN13, SLC20A1, MGP, CAPZA2, UBLCP1, CAB39, OSTF1, RARRES1, PLSCR1, NET1, RPL38, SUCNR1, COXFA4L3, ZNF146, ESRP1, WASL, RPS13, UBE2D3, RPS27A, SEC61G, MMP7, SDCBP, STAU1, LDHA, CTNNB1, DARS1, PMAIP1, MATR3, MRPL3, SRSF7, TMEM106B, KLF6, RFK, TMEM45B, DAZAP2, COMMD6, KIF3B, VPS4B, TOMM20, PPIC
Column: mmc2.xlsx-Table_S1-Cluster_1

Genes (406): XPOT, ALDH18A1, ARCN1, UBE2Q2, CHIC2, BMPR2, STX12, CTHRC1, MAP4K4, NDUFS4, TCP1, ATL3, SARAF, NDUFB4, ZNF503, STT3A, SERPINE1, TNFAIP6, ATP9A, SEL1L, SULF1, GOLPH3, DIO2, COL8A1, CDK2AP1, LMAN1, ATXN10, PAPSS1, ARPC2, TGFBI, XRCC6, ALDH1A3, EDIL3, ARL6IP5, UBE2E3, CAPRIN1, SEPTIN10, RAB2A, LIMS1, SNAI2, HADHB, PRDX6, TNC, CLTC, ZMPSTE24, PDK4, EMC7, KTN1, MMADHC, PPP2CB, OSTC, RAP1A, CSGALNACT2, FKBP14, MAN1A1, UACA, SEPTIN11, TRAM1, BPNT2, DKK3, PRDX3, TMEM263, TMX3, ITGAV, EDNRA, PDLIM5, RAB5A, EIF4G2, RARS1, KCTD12, PDGFC, FBXO32, TP53INP1, WASHC5, TGFBR2, B4GALT1, ARLN, BLOC1S2, PRRX1, GOLIM4, RPL36AL, NDFIP1, EPRS1, SEC24D, OAT, FNDC3B, RANBP9, COPS8, CHSY1, STK17A, SNX3, COXFA4, ALCAM, CRK, TMED2, KPNA3, HSPA8, ITGA1, PRG4, SPIN1, GOLT1B, F2R, LMO4, COPB1, NCOA4, B2M, GTF3C6, PPP3CA, NRP1, KRT10, CRABP2, ENAH, CSDE1, COL3A1, TMEM167A, PGRMC2, ATP2C1, FAM114A1, ZEB1, STEAP2, ITGB1, KDELR3, TGOLN2, EID1, APP, SELENOT, SPTBN1, SCP2, AP2B1, SGCB, ARFGAP3, TMX1, KITLG, IFI16, NFE2L2, TGFB3, MORF4L1, PTP4A2, NEO1, RCN1, SOD1, PLSCR4, NTN4, LUM, CAP1, PCNP, DSTN, MRFAP1, SEPTIN7, PSMB7, MYOF, CERK, NCKAP1, MBNL2, TNFRSF21, PDIA6, YPEL5, MTPN, ME1, SEL1L3, SH3GLB1, CD59, PDCD6IP, TWF1, UGCG, HP1BP3, DAD1, YBX3, ANTXR1, EPS8, RAB6A, C6orf62, ADD3, MTDH, PKD2, CLIC4, MBNL1, ANKH, GOLGA5, ATP6V0E1, REXO2, CNN3, RHEB, TMEM230, GOLM2, ATP1B3, CDV3, WWTR1, LHFPL2, CAV2, CUL1, ZFAND5, POSTN, SESN3, MYL12A, LXN, PRKAA1, HIF1A, CDC27, UBE2H, PRKAR1A, VCAN, ATP5F1A, FAP, RBMS1, FZD6, BTF3, BIRC2, PSMB6, ANXA2, CTNNA1, SBDS, PLOD2, SPDL1, YWHAH, NEK7, EFR3A, KIAA1191, ACTR3, SPCS3, SEC61B, GJA1, AIDA, RHOA, SEC31A, TAB2, DPYSL3, CMTM3, SPOCK1, ACTR10, ATP6V1E1, TIMMDC1, C5orf15, SDC2, KPNB1, KIF5B, PNRC1, MBTPS1, SPON1, PANX1, ACLY, TTC3, ANKIB1, ARPC3, NDUFS5, EPDR1, GNAQ, TAF13, MARCKS, RAB1A, RPN2, P3H1, PICALM, ESD, ELK3, PDIA3, GNS, SH3PXD2A, BTBD1, GLT8D1, DEGS1, LTBP1, ARF4, SSR3, ETF1, SNX6, PSMB1, SERINC1, BICC1, GNA13, METAP2, CAPZA1, SFRP4, USO1, SEMA3C, KLF9, RAI14, CCNG1, IQGAP1, ANXA1, ETS1, ZFP36L1, HSP90AA1, FN1, MCL1, NOTCH2, ACAA2, ERRFI1, NPR3, CTSK, SEC62, ANXA7, SAR1A, ARPC5, YTHDF3, CDC50A, P4HA1, ACTR2, ARRDC4, TMEM248, FHL2, MFSD1, ITM2B, YAP1, ST13, PAIP1, ANO6, TMEM165, TRIP12, COL6A3, RNF11, SMIM14, LEPROT, UBC, VDAC2, GPX8, LRRC8A, SSR1, CALU, PLPP1, TNPO1, NPTN, GDE1, DHX9, AK3, ITPRID2, SRP14, ANAPC13, TMED10, DUSP1, GORASP2, EDN1, DYNLT1, GLS, TRPC4AP, PJA2, FNDC1, UBE2B, RTCB, ESYT2, ATP2A2, SERPINE2, TMED7, HTRA1, UGDH, IKBIP, SPARC, RRM2B, STRAP, LIMA1, CXXC5, AHCYL1, STK38L, YWHAQ, ARL8B, CALD1, CDH6, HSPA13, NARS1, MAPK1, LRRC17, CHMP1B, FAT1, ADSS2, IGFBP7, TIMM17A, CDH11, KDELR2, CAMK2N1, APOBEC3C, GSTO1, DCBLD1, SCARB2, SERINC3, TMEM50A, SCRN1, LITAF, GPC6, PFN2, NUCKS1, MAP1LC3B, YES1, RAB7A, SEPTIN2, RIDA, MDFIC, UBQLN1, DDX17, HADHA, MIMS2, UBE2J1, SELENOF, EMP1, YIPF5, COL5A2, CLINT1, HMCN1, JAK1, PENK, BPGM, PFKFB3, SEC23A, FNDC3A, SLC71A2, WNT5A, GFPT1
Column: mmc2.xlsx-Table_S1-Cluster_2

Genes (262): RPL15, ADAM9, RCAN1, PXDC1, GLIPR1, GALNT2, PRSS23, MEST, HMOX1, PEA15, SOCS3, ELN, SLC4A7, ABL1, SARS1, SCARA3, GASK1B, DAP, FBN1, SERPINH1, SRGN, CCDC71L, DHRS3, SYNPO2, NFIX, GPC1, AP2M1, HAS2, CCDC80, PSAP, LRP1, LOXL1, DEPP1, C3, TNFRSF1A, MAP1B, SERPING1, HDLBP, DNAJB4, SLC38A2, FBLN1, RPL3, ELOVL5, PCOLCE2, PTX3, LAMA4, LMOD1, PAM, TLN1, PDGFD, EEF1A1, AMOTL2, LRRN4CL, DDR2, FBLN2, EFEMP1, FKBP9, ANKRD13A, SLC7A11, USP22, DCBLD2, RPS6, NDN, KIRREL1, LOXL4, FGFR1, NRP2, MXRA7, CTNNAL1, RHOBTB3, LOX, DCTN1, NEXN, COX7A1, CORO1C, TRIP6, PSMD2, HEG1, MMP2, LAMC1, PDGFRA, OSR1, NNMT, EFEMP2, GAS1, TXNRD1, ITGA5, CAPN2, RRAS2, KANK2, C12orf75, VASN, COPZ2, SYNPO, PLIN2, OLFML3, AXL, HSD11B1, OAZ1, RPSA, CTSA, TPBG, AKR1C2, ARHGAP1, PSMB5, OST4, STAT2, AOX1, PGAM1, TIMP3, CHD3, BNIP3L, PDE5A, HAND2, SFRP1, FLNC, CRTAP, CPD, EIF3A, MCFD2, UAP1, SNX18, IGFBP6, IL1R1, LAYN, ADM, CEMIP, C1R, RAB32, NDST1, CAVIN1, CAPNS1, PPP1R14A, GLG1, ATP2B4, AADAC, H1-2, CTSF, IL6ST, NT5E, NID2, DCTD, VAMP5, CFL2, GALNT15, CCN2, ARID5B, COL1A2, GAS6, MYH9, ARL4D, PCYOX1, CAV1, SH3BGRL3, MSC, SRRM2, ZCCHC24, SND1, FGF7, ATF5, TIMP2, TMEM14C, IGFBP2, PRNP, MFGE8, RDH10, THBS2, NR2F1, VGLL3, KCNE4, CLU, CLDN11, GNG12, SOD3, SMPD1, CTSB, VEGFC, THY1, CEBPB, PTGFRN, ANXA5, MARVELD1, DCN, ADH1B, TRAPPC1, PKM, OGN, GPR176, APOL1, VAMP3, CITED2, GNAI2, LTBP2, MAP1A, TMEM158, CLIP3, TP53I11, PALM2AKAP2, TMEM98, DKK1, CD63, CHI3L2, BNIP3, GNAS, PLTP, LAMP1, FERMT2, TUBA1A, TMEM43, GNB1, MEDAG, SEC61A1, IGFBP3, GCLM, IRAG1, RAD23B, CA12, PCOLCE, YWHAE, LAMB1, FST, SDC3, AKAP12, NR2F2, AHNAK, WARS1, RRAGA, C1S, CXCL12, ANPEP, ZDHHC7, BAG3, HSPG2, PTTG1IP, CEBPD, LAMB2, MAP4, TEAD1, CYBRD1, HSPB6, TRAM2, SLIT3, ADH5, CCND1, CRYAB, NFE2L1, ATP8B2, COL1A1, FGF2, GBE1, RPL4, VIM, APLP2, TNFRSF10D, TNS1, CPA4, PAPSS2, BCHE, OSMR, RGS4, ID2, COL5A1
Column: mmc2.xlsx-Table_S1-Cluster_3

Genes (200): NAGLU, AP2S1, VASP, GNB2, SLC25A1, CUEDC2, MRC2, TRIOBP, DPP7, EIF4G1, FKBP8, GANAB, CD151, EHD2, PSMC3, SF3B5, LDB1, CFL1, LRP10, CST3, NENF, PLIN3, ACADVL, PBXIP1, MGAT1, COLGALT1, SLC44A2, SNX17, MAPK3, PRDX5, SLC35B2, BAX, SLC75A1, TRIR, DDOST, DAPK3, LMNA, CDC37, MYDGF, TMEM214, RPS2, PLOD1, RCN3, MAPKAPK2, MAP7D1, ACTN4, FTL, SCARF2, SHC1, CYB5R3, TUBA1B, CD81, TLE5, GRN, TMEM109, MYO1C, IFITM3, ITM2C, GRINA, EEF2, P4HB, SHISA5, BRK1, CHPF2, PLOD3, PFKL, PTMS, DRAP1, PFKP, MLLT1, CDIPT, ANXA11, PEBP1, GYS1, RAB1B, MDK, PIEZO1, PRKCSH, POLR2E, RHOC, NECTIN2, FCGRT, CNOT12, PHLDA3, PRDX2, NRSN2, EMILIN1, CENPB, SH3GL1, LASP1, INPPL1, QSOX1, MLF2, P3H3, MYADM, CALM3, PLPPR2, SDF4, POLR2L, RRBP1, FAM234A, CLSTN1, CDC42EP1, C11orf68, FBXW5, LTBP4, PPP1R14B, MVP, RANGAP1, PGAP6, H2BC12, S100A4, FBLIM1, TPI1, BMP1, C19orf53, FTH1, ELOVL1, SRM, CD276, SHMT2, ZFP36L2, CDKN1A, SLC39A13, NR4A1, ATN1, EIF4H, UBA52, NIBAN2, TSR3, ECE1, COL16A1, CHPF, EMP3, GET3, FOSL1, KDELR1, SQSTM1, YIPF3, PLD3, PLEC, ZFP36, CREB3, KIF1C, CAVIN3, ATP6V1F, VAT1, RRAS, TUBA1C, PTK7, ECM1, TKT, RAB11B, FKBP10, PLBD2, POLDIP2, GUK1, SLC16A3, ZYX, SEPTIN9, GAPDH, PLXNB2, TSPO, DGCR6L, S100A11, AP1S1, ZC3H7B, SERINC2, LMF2, IFITM2, CIAO2B, NME4, CERCAM, DBN1, CNN2, TTYH3, PDAP1, TNFRSF12A, GPX4, SELENON, PDLIM4, ADGRA2, SCYL1, ANGPTL4, MXRA8, ENO1, ARHGDIA, BSG, HSPB1, UBE2M, NUCB1, MAP2K3, NDUFB7, CCDC85B, TMED9, CREB3L1, ARF1, RAB34, SYDE1, EIF5A
Column: mmc2.xlsx-Table_S1-Cluster_4

Genes (240): ELL2, XPO6, CXCL8, CSRP1, CCL7, CYP26B1, SPHK1, KLHL5, CKAP4, LAPTM4A, BDKRB1, NOMO1, CCL2, ACTN1, ATP5F1B, SLC16A4, PTN, TMTC1, CYTL1, UBB, RFTN1, MT2A, PODN, PLPP3, PLAU, CXCL5, COL6A2, ACKR3, MYL6, WFDC1, FKBP1A, KRTAP1-5, RSU1, ACTG2, LIF, SCUBE3, NID1, EDNRB, FAM20C, TMEM132A, PAMR1, TWSG1, SIRPA, CALM2, OPTN, EPB41L2, RECK, ITGA11, CCL11, CLMP, MYL9, SURF4, UCHL1, AVPI1, CCN1, VTN, OGFRL1, IGFBP5, APMAP, WNT5B, BASP1, GNG11, TRPA1, OLR1, PALLD, PITX1, GPX3, PTGS1, LPAR1, RGS2, TPM2, PRRX2, TEK, FIBIN, PTHLH, PARK7, CHRM2, HSD17B6, SELENOM, AKR1C1, PF4V1, PDCD1LG2, FILIP1L, WWC2, PGD, FSCN1, PTGR1, COL14A1, COLEC10, PLAT, COL4A2, CXCL6, PFN1, RND3, RPS6KA2, TGFBR1, LOXL2, FGL2, BMP6, BDNF, RARRES2, EXT1, GLRX, ANGPT1, TM4SF1, TSHB, ADAMTS7, VCL, TEAD3, WDR1, INMT, P3H2, TCF21, DENND2A, GREM1, ISOC1, ACTA2, WLS, DIPK1A, IL11, CYP1B1, COL15A1, CHRDL2, GREM2, FBLN5, PCDH18, ADAMTS1, ICMT, SLC1A1, IL6, CD248, IL33, DAB2, VCAM1, TSPAN2, LHFPL6, BMP2, CNN1, TBX2, NQO1, ADAMTS8, SMURF2, TFPI2, PDLIM1, MGAT5, STOM, TPM1, RCAN2, IMPA2, PDPN, MPZL1, TXN, ACTB, FZD7, IGFBP4, CXCL1, ENG, F3, TGM2, FOXF1, ACO1, CD44, COPS6, BARX1, GABARAPL1, LBH, CLEC11A, ID3, GINM1, TMEM176A, ACTG1, MGST1, COTL1, SVEP1, ANGPTL2, EPAS1, FSTL1, DDAH1, MRGPRF, CRIM1, STAT1, ALPL, GADD45B, PRDX1, TMSB10, ASPH, MCAM, MYL12B, TAGLN, PDLIM7, SRPRA, TPST1, TALDO1, RGCC, SEC22B, ANXA6, TGFB1I1, MPHOSPH6, MMP3, PTGS2, RASSF2, COL6A1, WFS1, HEBP1, CXCL3, TUBB6, COL12A1, TSPAN4, STC2, SOD2, SST, TFRC, TPM4, LRRC59, PXDN, CYGB, MYO1B, DRAM1, AKR1B1, PPP1R3C, EPHX1, COL4A1, CHP1, SQOR, COPG1, PARVA, TMEM176B, RPS26, CALR, IL4R, THBS1, LGALS1, NHERF2, ALDH1A1, FLYWCH2, TNFRSF11B, MYLK, RTN4, C1orf198, CSF1
Column: mmc2.xlsx-Table_S1-Cluster_5

Genes (177): DSG2, ISG15, NOTCH3, CDA, ADAR, SMAD7, VEGFA, HDGF, GALNT1, A2M, ARL5B, PEG10, CST6, IFNGR1, FSTL3, BCL3, DYM, SPON2, CLDN1, LIPG, S100A16, AEBP1, JUP, RRAD, EZR, REEP5, COL7A1, IER2, SMIM3, EFNA1, ITPR3, NPC1, NBL1, KRAS, ICAM1, IFIT3, BNIP5, PIM1, CLTA, SFRP2, LGMN, MAPRE2, SS18, CRLF1, HES4, IGFBP1, PARP14, PLEKHA4, DUSP4, CLDN18, FOSB, KRT17, JUN, IFI6, LAMC2, SLC39A6, AKIRIN1, LAMB3, ETFRF1, MUC1, MFAP4, SDCBP2, DUSP5, XBP1, HSP90AB1, CTIF, IMPACT, IFI44, ARL14, JUNB, RHOD, RHBDD2, MOCOS, EPHA2, IFITM1, SEC23B, GCNT3, COL18A1, KRT20, F11R, MMP14, HLA-C, C1orf116, CLTB, PLAAT4, ZNF24, TCIM, LIPH, MYH14, TGFB1, PPP4C, ITPKC, TAGLN2, SCG2, PDGFRB, UBE2L6, STC1, SLC5A3, SAMD9, CDH1, PPP1R15A, KRT8, OAS3, FOS, BHLHE40, CYSTM1, CTDSP2, ILF2, PDZK1IP1, RPRD1A, IFI35, GFPT2, ITGB5, IFI27, CD9, BCAT1, SLC39A14, ANO1, TNFAIP2, CXCL2, PLAAT3, C18orf21, SFN, LAMA3, RND1, EREG, ILRUN, SERPINB1, IFIT2, MISP, DSC2, KRT7, DNAJC1, HELZ2, PTPRF, CTSE, RNASE1, LTBP3, PLAUR, ITGB4, NFKBIA, F2RL1, DSP, ABHD2, BTG2, EGR1, CXCL16, TACSTD2, GSN, CDH3, MX1, PLBD1, AKR1C3, TNS4, EGR2, LGALS3, SDC4, S100A10, C11orf96, IFIT1, FURIN, PLEK2, SLC7A5, MRPS35, DAG1, RIOK3, TMPRSS2, JPT1, LGALS3BP, OLFM4, HTRA3, FMOD, ISLR, TSPAN8, OAS2, AGRN, FHL3
Column: mmc2.xlsx-Table_S1-Cluster_6

Genes (296): RPS25, RPS24, EFHD2, APOD, CAPG, RPS3, SCNN1A, QPRT, CSTB, RPS16, ATF4, TUBB4B, HMGB2, COX8A, MRPS26, TFF2, SLC2A1, AAMP, HK2, HDAC1, TMEM54, RACK1, NPDC1, AGPAT2, CBLC, TRIM28, RPLP1, GPX2, PODXL2, H2AX, HDHD3, LRP5, EPS8L3, PLEKHB1, TST, CYC1, HES1, APOE, RPL36, SQLE, FASN, RPS15, KLK10, NOP53, ILF3, ABHD11, RPL35A, ASCL2, SUMF2, DCXR, RPL18A, RPS7, RPL35, SLC3A2, GDF15, TMEM125, USH1C, TK1, RPL9, FABP1, PTMA, ROMO1, RPL8, MMP1, ANLN, STX3, PRR15L, ADISSP, NELFB, DHCR7, ENO2, RPL13, ABCC3, KRT19, CDX1, ANXA10, LY6E, RPL32, PRSS8, AP1M2, APOA1, CKS2, BUD23, TOP2A, RPLP2, ITGA3, JUND, HMGA1, PSAT1, NICOL1, LDLR, TINAGL1, SNRNP70, CDK2AP2, TRIB3, EPS8L2, SSNA1, RUVBL2, RPS27, SCD, RPL7A, MUC5AC, RPS8, UBALD2, AGR2, RPL28, SNRPD2, ANP32B, DDIT4, BCL2L1, NHSL3, RPL5, PIM3, EIF6, RPLP0, CLDN4, TESC, RASSF7, GRB7, PCNA, H1-10, RPL14, KLK1, ZNF703, RPS12, KIFC2, DNPH1, RPS28, CEBPG, SDC1, ELF3, FBL, LSR, HNRNPAB, CYB5B, EIF4EBP1, RPL12, PIGR, TSPAN15, FXYD5, UBE2S, SLC1A5, PPDPF, TRMT112, KRTCAP3, COX5A, KLK7, REG4, PHGR1, LYZ, HSPD1, RPS11, ARF5, AKR7A3, PTGES, PYGB, POLR2J, LAD1, SEMA3B, S100A6, MLEC, RPS5, CPNE1, STMN3, MAF1, MDH2, MARCKSL1, FOXQ1, CYP1A1, RAB25, TRNP1, PPP1R1B, SLC25A39, RPL29, AZGP1, LGALS4, CYBA, ACSS2, NR1D1, BBLN, POR, SNTB1, CCNL2, TFF1, DYNC2I2, ECHS1, PROCR, BST2, RPL21, RPL11, RPL27, PRPF6, MRPL41, PCBD1, CLDN7, CDC20, PKP3, CREG1, ASS1, S100P, SOX9, RPL19, SEMA4B, EIF4B, NDRG1, SEPHS2, CD74, RPL13A, NDUFA8, RAMP1, CA9, STARD10, DVL1, ESRRA, CANT1, SLC2A4RG, IGF2, NHERF1, YBX1, REEP6, RPS18, KRT18, LLGL2, GOLT1A, S100A14, DUSP6, PRR15, AOC1, SIGMAR1, AUP1, VAMP8, SYNGR2, RPS19, HIGD2A, ST14, LAMA5, LRATD2, UBE2C, H2AZ1, PGGHG, PFDN2, SPINT1, H2BC5, HMGN2, COX6B1, RPL27A, PABPC1L, GSTP1, PRSS1, PRSS3, SLCO4A1, RPL41, SNRPC, TPX2, TUFM, BMP4, KLK6, SPR, APRT, ALDOC, RPS14, UNC93B1, SPINT2, BANF1, UQCRH, PHLDA2, RPL6, RPL18, SLC50A1, CTSD, CHCHD2, U2AF2, CCT7, CLDN3, LCN2, TSPAN1, H1-0, TFF3, CDC25B, EDF1, TM4SF5, TRAPPC6A, PRSS2, SPINK4, TMEM238, DHCR24, VIL1, B3GNT3, TMEM259, AHCY, AURKAIP1, CYP2S1, LTAP1, LFNG, NTSR1, RPL23A
Column: mmc2.xlsx-Table_S1-Cluster_7

Paper: PMC11704619
